Paper: PMC11032350
Gene lists read by software from the paper's tables and supplementary files (Rummagene). Names were converted to human gene symbols, whatever the organism studied; row order is not kept.

Column: 41598_2024_58689_MOESM2_ESM.xlsx-Suppl_Table_S3_-_All_info-Gene_Symbol
Genes (130): A2M ACAN ACTB ADIRF AFP AHSG ALB AMY1B ANXA5 AOC3 APOA4 APOC3 APOH B2M BCAM C3 C4A CACNA2D1 CADM1 CD109 CD44 CDH1 CDH11 CDH13 CDH2 CDH6 CES1 CGAS CHL1 CLEC3B CNTN1 COL11A1 COL5A1 COL6A1 COTL1 CPQ CTSC CTSZ CUTA DDAH2 DKK3 DMBT1 EEF1A1 EFNB1 EGFR ENO1 ERN1 F2 FABP4 FAM3C FBLN1 FMOD GALM GBE1 GC GPI GSN H2AC20 H2BC21 HBE1 HPD HPX HRNR HSPG2 ICOSLG IGF2 IGLL5 IL1RAP ITIH1 ITIH2 ITIH3 KNG1 KRT1 KRT10 KRT2 KRT9 LAMB1 LGALS1 LTF LUM MRC2 MT1X MYL6 NCAM1 NELL2 NRCAM OGN OIT3 OMD PARK7 PCDH12 PCDHGC3 PEPD PGAM4 PGLYRP2 PLIN1 PLIN4 POSTN PPIA PRDX1 PRDX2 PRSS3 PTPRG PZP RBP4 RCN3 RGN RIDA SERPINA7 SERPINC1 SERPINF2 SH3BGRL3 SOD1 SPARC SPINK5 SPP1 TALDO1 TF TG THBS4 TPI1 TSPYL2 VCAM1 VIM VNN1 VTN VWF YWHAB YWHAE YWHAZ

Column: 41598_2024_58689_MOESM2_ESM.xlsx-Suppl_Table_S3_-_All_info-Ensembl_Gene_ID
Genes (122): A2M ACAN ACTB ADIRF AFP AHSG ALB AMY1B ANXA5 AOC3 APOA4 APOC3 APOH BCAM C3 CACNA2D1 CADM1 CD109 CD44 CDH1 CDH11 CDH13 CDH2 CDH6 CGAS CHL1 CLEC3B CNTN1 COL11A1 COL5A1 COL6A1 COTL1 CPQ CTSC CTSZ DKK3 DMBT1 EEF1A1 EFNB1 EGFR ENO1 ERN1 F2 FABP4 FAM3C FBLN1 FMOD GALM GBE1 GC GPI GSN H2AC20 H2BC21 HBE1 HPD HPX HRNR HSPG2 ICOSLG IGF2 IGLL5 IL1RAP ITIH1 ITIH2 ITIH3 KNG1 KRT1 KRT10 KRT2 KRT9 LAMB1 LGALS1 LTF LUM MRC2 MT1X MYL6 NELL2 NRCAM OGN OIT3 OMD PARK7 PCDH12 PCDHGC3 PEPD PGAM4 PGLYRP2 PLIN1 PLIN4 POSTN PPIA PRDX1 PRDX2 PRSS3 PTPRG PZP RBP4 RCN3 RGN RIDA SERPINA7 SERPINC1 SH3BGRL3 SOD1 SPARC SPINK5 SPP1 TALDO1 TF TG THBS4 TPI1 TSPYL2 VCAM1 VIM VNN1 VTN VWF YWHAB YWHAZ
